Paper: PMC10804933 (part 4 of 19)
Source: Rummagene, which extracts columns of genes from supplementary tables. Genes are given as human symbols even where the study used another organism, and not in the table's order.

Column: mmc1.xlsx-Table_S7-Unnamed_33
Genes (897): A2M, ABCC4, ABI3, ACCS, ACP3, ACSF2, ACSM5, ACY3, ADAM28, ADAMTS15, ADAMTSL2, ADAP2, ADCY7, ADGRE3, ADGRG5, ADORA3, ADPGK, ADRB2, AFF1, AGMAT, AGTR1, ALAS1, ALDH1A3, ALOX15, ALOX15B, ALOX5, ALOX5AP, ALPK1, AMPD3, ANGPTL8, ANO7, ANXA11, ANXA2R, ANXA4, AOAH, AP1B1, AP1M2, APBB1IP, APEX2, APOBEC3C, APOBEC3G, APOBR, APOC1, APOC2, APOC4, APOE, APOL6, ARHGAP12, ARHGAP15, ARHGAP22, ARHGAP24, ARHGAP25, ARHGAP26, ARHGAP27, ARHGAP30, ARHGAP4, ARHGAP45, ARHGAP9, ARHGDIB, ARHGEF6, ARID5A, ARL5C, ARPC1B, ARRB2, ARRDC2, ASCL2, ASTL, ATF7IP2, ATP8B4, ATXN1L, AVPI1, AWAT1, B2M, B3GNT5, B4GALT1, BAG3, BATF, BATF3, BCAR3, BCL2A1, BCL2L11, BHLHE41, BIN1, BIN2, BLNK, BLVRB, BMF, BMP2K, BNC2, BNIPL, BST2, BTG2, BTK, C11orf97, C12orf75, C13orf46, C19orf73, C1QA, C1QB, C1QC, C1RL, C1orf162, C3, C3AR1, C5AR1, C5AR2, CAGE1, CAPG, CAPZB, CARD11, CARD14, CARD6, CARD9, CASP1, CASP4, CASP8, CASS4, CCDC159, CCDC200, CCDC69, CCDC88B, CCL2, CCL3, CCL3L1, CCL4, CCL4L2, CCR1, CCRL2, CD14, CD163, CD180, CD274, CD300A, CD300C, CD300LB, CD33, CD36, CD37, CD4, CD40, CD53, CD5L, CD68, CD69, CD74, CD83, CD84, CD86, CDC42BPG, CDKN1A, CDKN2A, CEACAM21, CEBPA, CEBPB, CEBPD, CGAS, CH25H, CHI3L1, CHRNB3, CIMAP1B, CITED4, CLCN5, CLDN1, CLDN7, CLEC17A, CLEC19A, CLEC7A, CMKLR1, CMTM7, CNFN, CNPY3, COL8A2, CORO1A, CPA6, CPED1, CPQ, CPVL, CR2, CREBL2, CREG1, CRYBB1, CSF1, CSF1R, CSF2RA, CSF2RB, CSF3R, CSRNP1, CTBS, CTSB, CTSC, CTSD, CTSH, CTSL, CTSO, CTSS, CTSZ, CX3CR1, CXCL16, CYBA, CYBB, CYFIP1, CYSLTR1, CYTH4, CYTIP, CYTL1, DAGLB, DAPP1, DDX60L, DEF6, DENND1C, DENND2D, DEPTOR, DHRS3, DHRS9, DISC1, DNAJB13, DNASE2, DOCK10, DOCK2, DOCK8, DOK1, DOK3, DPEP2, DPEP3, DTX3L, DUSP23, EAF2, EBI3, EFHD2, EGR2, EHD4, ELF1, ELF4, ELOVL3, EMB, ENTPD1, EPOR, EPSTI1, ERMAP, ESRP1, EVI2A, EXPH5, FAH, FAM149A, FAM177B, FAM43B, FAM78A, FAM89A, FBLN2, FBXO4, FCER1G, FCGBP, FCGR1A, FCGR2A, FCGR3A, FCGRT, FCRL1, FERMT3, FES, FGD2, FGF20, FGL1, FHOD1, FLI1, FMN1, FMNL1, FMNL3, FOLR2, FOSB, FPR1, FPR2, FPR3, FRRS1, FTL, FUCA2, FUOM, FYB1, GAB3, GABARAPL1, GADD45B, GAL3ST4, GALNTL5, GASK1B, GBGT1, GBP3, GCSAML, GDPD4, GEM, GHDC, GIMAP1, GIMAP2, GIMAP4, GIMAP5, GIMAP6, GIMAP8, GIPC3, GLDN, GLIPR1, GLUL, GM2A, GNA15, GNB4, GNG7, GOLGA8M, GOLGA8S, GPBAR1, GPNMB, GPR160, GPR183, GPR34, GRN, GSDMD, GSN, GSTT2B, GYPC, H2AC19, H2AC6, H2BC15, H2BC18, H2BC5, H2BC9, H3-7, H3C12, H3C4, H3C7, H4C8, HAVCR1, HAVCR2, HCK, HCLS1, HCST, HERC5, HERPUD1, HESX1, HFE, HHEX, HIGD2B, HK2, HMOX1, HNMT, HOMER3, HPGDS, HPSE, HRH1, HSD17B14, HSPA6, HTR3A, HTRA1, HYPK, ICAM1, IFI16, IFI30, IFIH1, IFNGR1, IFRD1, IGF1, IGFLR1, IGSF10, IGSF6, IKBKE, IKZF1, IL10, IL10RA, IL13RA1, IL15RA, IL16, IL17RA, IL18, IL1A, IL1B, IL1RAP, IL4R, IL6R, IL6ST, IL7R, INAFM2, INKA1, INKA2, INPP5D, IPCEF1, IRAG2, IRAK2, IRAK3, IRAK4, IRF5, IRF8, ISL1, ITGAL, ITGAM, ITGAX, ITGB2, ITGB3, ITGB5, ITM2B, ITPR2, ITPRIPL2, IZUMO1, JADE2, JAG1, JAK3, JUN, KBTBD12, KCNC3, KCNE3, KCNG3, KCNJ5, KCNK13, KCNK6, KCNQ1, KCNRG, KCTD11, KCTD19, KLF16, KLHL6, KLK14, LACTB2, LAIR1, LAP3, LAPTM5, LAT2, LCP1, LCP2, LDLRAP1, LGALS9, LGMN, LHFPL2, LILRA1, LILRA4, LILRA6, LILRB1, LILRB2, LILRB3, LILRB4, LIN28B, LINC02798, LIPC, LITAF, LPAR1, LPAR5, LPAR6, LPCAT2, LPIN2, LPXN, LRMDA, LRP10, LRRC25, LRRC39, LRRC69, LRRC74A, LRRC8C, LRRK1, LTBR, LTC4S, LY75, LY86, LY96, LYL1, LYN, LYST, LYVE1, MAF, MAN2B1, MANBA, MAP3K5, MAP4K1, MAP7D3, MAPKAPK3, MAST3, MCF2L2, MEF2A, MEIKIN, MERTK, METTL1, MFSD1, MGAT4A, MICOS10, MIF4GD, MILR1, MITF, MKNK1, MLXIPL, MMP2, MMRN1, MNDA, MOB3C, MOGAT1, MORC1, MOV10L1, MPEG1, MR1, MRC1, MROH2B, MS4A14, MS4A4A, MS4A6A, MS4A6E, MS4A7, MSR1, MUSK, MVP, MYH3, MYO1F, MYO7A, MYOZ2, NABP1, NAGA, NAGPA, NAT1, NBL1, NCF1, NCF2, NCF4, NCKAP1L, NFAM1, NFATC1, NFATC2, NFKBID, NFKBIZ, NIBAN1, NINJ1, NKAPL, NLRC4, NLRP1, NLRP13, NLRP3, NMI, NPC2, NPL, NR4A3, NRBF2, NRROS, NUPR1, OAS1, ODAD3, OGFRL1, OLFML1, OLFML2B, OLFML3, OLR1, OPRM1, OR13G1, OR3A3, OR5H14, OSCAR, OSM, OSTF1, OTUD1, OTULINL, P2RX4, P2RX7, P2RY12, P2RY13, P2RY6, P2RY8, P3H2, P4HA1, PALD1, PAQR5, PARP10, PARP14, PARP9, PARVG, PCED1B, PCP2, PDK4, PDPN, PEBP4, PEX11G, PHF11, PIEZO1, PIK3AP1, PIK3CD, PIK3CG, PIK3IP1, PIK3R1, PIK3R5, PLA2G15, PLA2G4A, PLA2G7, PLAAT3, PLAAT4, PLAT, PLAU, PLCB2, PLCG2, PLD1, PLD4, PLEK, PLEKHA2, PLEKHO2, PLG, PLIN3, PLK3, PLSCR1, PLVAP, PLXDC2, PMAIP1, PNLDC1, POGLUT3, POLD4, POMC, POPDC1, POTEJ, PPARG, PPARGC1B, PPM1M, PRAM1, PRDM1, PRKCB, PRKCD, PROCR, PRR13, PTAFR, PTER, PTGER4, PTGS1, PTPN6, PTPRC, PTPRE, PTPRJ, PYCARD, PYGL, QPRT, RAB20, RAB29, RAB31, RAB32, RAB37, RAB3IL1, RAC2, RAP1A, RASA4B, RASAL3, RASGEF1C, RASGRP4, RASL11A, RASSF3, RASSF4, RASSF5, RASSF8, RBM43, RBM47, RCN3, RCSD1, RCVRN, REEP4, REL, RELT, RENBP, RETN, RGL3, RGS1, RGS10, RGS18, RGS19, RGS2, RHBDF2, RHOH, RIIAD1, RILP, RIN3, RINL, RIPK3, RNASE1, RNASE6, RNASET2, RNF135, ROR2, RPA4, RPH3AL, RPS6KA1, RPS6KA4, RREB1, RTTN, RUBCNL, RUMY1, RUMY3, RUNX1, RUNX2, RYR1, S100A1, S100A11, S100A4, S100G, S100Z, SALL1, SAMD9, SAMHD1, SAMSN1, SASH3, SAT1, SCAMP2, SCARF1, SCIN, SCN1B, SCPEP1, SDSL, SELPLG, SERPINA1, SERPINB1, SERPINB6, SERPINB9, SERPINF1, SERPINF2, SERTM2, SFMBT2, SH2B3, SH3BP1, SH3TC1, SHBG, SHE, SHFL, SHOX, SIGLEC10, SIGLEC11, SIGLEC14, SIGLEC5, SIGLEC8, SIGLEC9, SIPA1, SIRPA, SIRPB1, SIRPB2, SIRPD, SKAP2, SLC15A3, SLC16A3, SLC16A5, SLC17A9, SLC25A19, SLC25A35, SLC29A3, SLC2A5, SLC37A2, SLC38A4, SLC39A4, SLC43A1, SLC5A9, SLC67A1, SLC7A7, SLC7A8, SLC9A9, SLCO2B1, SLFN11, SMAP2, SMIM35, SNX18, SNX22, SOCS6, SORL1, SP100, SP110, SP140, SP140L, SPECC1, SPHK1, SPI1, SPN, SPNS3, SPP1, SPSB2, SPTLC3, SQOR, SRGAP2B, SRGN, SSPN, ST14, STAB1, STAT5A, STAT6, STING1, STK10, STXBP2, SUCNR1, SUSD3, SWAP70, SYK, SYNDIG1, SYNGR2, SYT6, TAGAP, TAL1, TANGO2, TASL, TBC1D12, TBXAS1, TCIRG1, TEX14, TEX28, TFCP2L1, TFEB, TFEC, TGFA, TGFB1, TGFBR2, THEMIS2, TICAM1, TIGAR, TIGD4, TIPE2, TLR1, TLR10, TLR2, TLR3, TLR4, TLR5, TLR6, TLR7, TM6SF1, TMBIM1, TMC6, TMC8, TMEM106A, TMEM119, TMEM144, TMEM150B, TMEM154, TMEM156, TMEM236, TMEM238L, TMEM255B, TMEM273, TMEM35B, TMEM52B, TMIGD2, TMIGD3, TNFAIP3, TNFRSF11A, TNFRSF13C, TNFRSF14, TNFRSF1A, TNFRSF1B, TNFSF10, TNFSF11, TNFSF12, TNFSF13B, TNFSF18, TNFSF8, TNNT1, TOM1, TOMM20L, TOR4A, TPCN1, TPP1, TRADD, TRAF3IP3, TREM2, TREML1, TRIM22, TRIM34, TRIM38, TRMO, TRPM2, TRPV2, TSACC, TSGA10IP, TSKS, TSPAN32, TTC38, TULP2, TYMP, TYROBP, UAP1L1, UBA7, UBQLNL, UCP2, UNC13D, UNC93B1, USP6, VAMP8, VASP, VAV1, VIPR1, VSIG4, VSIR, WAS, WDFY4, WDR87, WDR91, WIPI1, WT1, XAF1, ZAN, ZBTB7B, ZC3H12D, ZC3HAV1, ZFP36, ZFP36L1, ZFP36L2, ZMYND15, ZNF267, ZNF396, ZNF563, ZNF572, ZNF691, ZNF710, ZNF816

Column: mmc1.xlsx-Table_S7-Unnamed_34
Genes (979): ABCA10, ABCA13, ABCA5, ABCA6, ABCA7, ABCC8, ABCG4, ABLIM1, ABLIM2, ABLIM3, ABTB3, ACAP1, ACER1, ACHE, ACKR1, ACOXL, ACSL6, ADAD2, ADAM11, ADAM19, ADAM29, ADAMTS15, ADAMTS19, ADAMTS2, ADAMTS20, ADAMTSL1, ADARB1, ADGRA1, ADGRL2, ADRA1B, AGBL4, AGFG2, AHI1, AHNAK2, AHRR, AK5, AK8, AKR1C3, AKR1D1, AKR1E2, ALK, AMN, AMPH, ANKRD24, ANKRD29, ANKRD30B, ANKRD55, ANKRD65, ANKRD7, ANKS6, ANOS1, ANXA3, AP1G2, ARHGAP18, ARHGAP26, ARHGDIG, ARHGEF16, ARHGEF4, ARID5B, ARL6, ARTN, ASB18, ASIC2, ASL, ASPHD2, ATP2A3, ATP8A2, B3GALT5, B3GLCT, B3GNT4, B4GALNT3, BAIAP2L1, BAIAP3, BCO2, BDNF, BEAN1, BEST4, BICDL1, BMAL1, BMAL2, C10orf67, C10orf95, C11orf87, C16orf46, C17orf100, C1QTNF2, C1orf94, C22orf42, C2CD2, C2CD2L, C2CD4C, C3orf52, C4BPA, C4orf50, C5AR1, C6, C7orf57, CA10, CA11, CA13, CA8, CACHD1, CACNA1A, CACNA1B, CACNA1C, CACNA1D, CACNA1G, CACNA1I, CACNA2D3, CACNG5, CALB1, CALHM6, CALY, CAMK1G, CAMK2A, CAMK2B, CAMK2N2, CAND2, CARD10, CASKIN1, CATSPERB, CATSPERZ, CBLN1, CBLN2, CBLN4, CC2D1A, CCDC148, CCDC158, CCDC180, CCDC183, CCDC24, CCDC85A, CCNB3, CD200R1, CD247, CD8A, CDC42BPG, CDH13, CDH18, CDH22, CDH6, CDH7, CDH8, CDH9, CDK5R2, CDKL2, CDS1, CELF4, CELF6, CEP112, CES5A, CFAP119, CFAP221, CFAP251, CFAP299, CFAP46, CFAP47, CFAP52, CFAP61, CFAP65, CFAP69, CFAP70, CFAP92, CFAP96, CFD, CGN, CHAT, CHD5, CHRFAM7A, CHRM2, CHRM3, CHRNA2, CHRNA4, CHRNA7, CHST1, CHST2, CHST6, CHSY3, CKMT1A, CKMT1B, CLCF1, CLEC2L, CLMN, CLSTN2, CMKLR2, CNGB1, CNKSR3, CNNM1, CNTN3, CNTN4, CNTN5, CNTN6, CNTNAP1, CNTNAP2, CNTNAP4, CNTNAP5, COL12A1, COL13A1, COL14A1, COL23A1, COL25A1, COL26A1, COL4A3, COL4A4, COL6A6, COL7A1, COLEC10, COQ8A, CORIN, CPNE4, CPNE7, CPNE9, CREG1, CREG2, CRH, CRHR2, CRLF1, CRTAC1, CYB561, CYB5R2, CYP2C19, CYP2C8, CYP2E1, CYP3A43, CYP46A1, CYP4X1, CYP4Z1, DCDC2, DCDC2C, DCHS2, DCST2, DGAT2, DGKK, DGKZ, DISP2, DLGAP3, DMD, DMGDH, DMKN, DNAAF11, DNAAF4, DNAH1, DNAH12, DNAH14, DNAH6, DNAI3, DNAJC12, DNAJC6, DOC2A, DPT, DPYS, DRC1, DRD2, DRP2, DSC2, DSG2, DTNA, DYSF, ECE2, ECEL1, EFCAB12, EFCC1, EFNB3, EGFL6, EGFLAM, ELOVL4, EMB, ENPP4, ENPP5, ENTPD3, ENTREP2, EPB41L4B, EPB42, EPHA1, EPHA10, EPHX2, EPPK1, ERC2, ERFL, ESPN, ESRRG, ESYT3, ETNK2, EYA4, FAAP24, FABP6, FADS3, FAM110C, FAM131C, FAM163A, FAM43B, FAM47E, FAM78B, FAT3, FBLIM1, FBN1, FBXL22, FBXO15, FBXO2, FBXO27, FCHO1, FCHSD1, FDXR, FGF10, FGF14, FGF5, FHAD1, FIGN, FIGNL2, FITM2, FLT3, FRAS1, FRMPD1, FRRS1L, FSHR, FSTL3, FSTL4, FTCD, FXYD1, FXYD7, FZD10, GABBR2, GABRA1, GABRA2, GABRA3, GABRA4, GABRA5, GABRA6, GABRB1, GABRB2, GABRG1, GABRG2, GADL1, GALNT12, GALNT17, GALNT3, GALNT7, GALNT9, GALNTL6, GALR1, GAP43, GARIN1B, GARIN6, GATA3, GBX2, GCHFR, GCK, GCKR, GDF5, GDF9, GDPGP1, GFPT2, GIPR, GJD2, GLB1L3, GLDN, GLRA1, GLT1D1, GLT8D2, GNB3, GOLGA8S, GOLT1A, GPC5, GPR143, GPR149, GPR61, GPR68, GPRASP1, GRAMD2A, GREB1, GRID2IP, GRIN3A, GRM4, GRM7, GRM8, GSG1L, GYG2, HACD1, HAPLN4, HCRT, HENMT1, HLF, HMCN1, HMGCLL1, HOMER2, HOOK1, HPCAL4, HPSE2, HPX, HS3ST5, HSD11B2, HSF5, HSPA12A, HTR1E, HTR2C, HTR4, HTR7, ICA1, ICAM5, IFITM10, IFNLR1, IGFBP5, IGFL2, IGSF21, IL11RA, IL15, IL36R, ILDR2, IMPG2, INHA, INPP4B, INPP5A, IQANK1, IQCH, IQCJ, ISL1, ISM2, ITGA3, IZUMO1, IZUMO4, JAKMIP3, JHY, JPH4, KCNA5, KCNC2, KCNC3, KCND2, KCNH4, KCNH5, KCNJ12, KCNJ5, KCNJ6, KCNJ9, KCNK10, KCNK4, KCNMA1, KCNMB2, KCNQ4, KCNT1, KCTD16, KCTD19, KCTD4, KDM4D, KHDRBS2, KIF17, KIF1C, KIF6, KIFC2, KITLG, KLHDC8A, KLHDC9, KLHL29, KLHL3, KLK10, KLRB1, KLRD1, KNDC1, KRT19, KRT222, KRTDAP, KSR2, L3MBTL1, LBHD1, LGI1, LGI3, LGI4, LGR4, LHX9, LIN28B, LINGO2, LMX1A, LMX1B, LPA, LRFN5, LRP2, LRRC36, LRRC43, LRRC73, LRRIQ1, LRRIQ3, LRRN1, LRTM1, LRTM2, LUZP2, LYPD6B, M1AP, MACROD2, MAOB, MAP3K21, MAP3K6, MAP7, MAPK4, MAST4, MATN3, MCF2L2, MCTP2, MDGA2, ME1, MEAK7, MEIOB, MESP1, MFAP3L, MGAT4C, MGAT5B, MID2, MISFA, MLXIPL, MMEL1, MPP2, MRAP2, MROH1, MSANTD1, MTHFS, MTUS2, MUC1, MUC12, MUC20, MXRA5, MYB, MYL5, MYL7, MYLK3, MYO15A, MYO16, MYOT, MYZAP, NAALAD2, NAGS, NALCN, NBEAL2, NCEH1, NCMAP, NDNF, NDST4, NEBL, NECAB2, NEFL, NEGR1, NEIL1, NEK8, NEURL1, NGF, NHLH2, NIPAL1, NIPAL2, NKD1, NLN, NME5, NOS1, NOXA1, NPAP1, NPHP1, NPIPB8, NPPC, NPTX2, NPTXR, NR1I3, NRG2, NRG4, NSUN7, NT5DC3, NTNG1, NTS, NUDT8, NWD1, NXNL2, OGFOD2, OLFM1, ONECUT1, ONECUT2, OPRK1, OPRL1, OPRM1, OR2L2, OR2L3, OR2L5, OR6A2, OR7D2, OTOF, OTX2, OVGP1, OVOL3, P2RX5, PACRG, PACSIN1, PAK6, PALM2AKAP2, PALM3, PANX2, PAPOLB, PAQR9, PARP8, PATE2, PATJ, PAX5, PCBP4, PCDH10, PCDH17, PCDHA6, PCDHGA3, PCOLCE2, PCSK4, PDCL2, PDE11A, PDE4A, PDE4C, PDGFA, PDIA2, PDIA5, PDZD7, PDZD9, PDZRN4, PEG3, PFKP, PGAP4, PHLDA3, PI15, PIP5KL1, PIR, PITPNM3, PIWIL1, PKIB, PLA2R1, PLB1, PLCH2, PLCXD3, PLEC, PLEKHA6, PLIN4, PLK5, PLXNA1, PNCK, PNMA5, PNPLA7, PNPO, PODNL1, POLR3G, POU2F2, PPFIBP1, PPL, PPM1J, PPP1R13B, PPP1R1A, PPP2R2C, PPP4R4, PRB2, PRDM6, PRELID2, PRICKLE1, PRIMA1, PRKCG, PRLR, PROX1, PRR16, PRRG1, PRRT4, PRSS12, PRTN3, PRUNE2, PRXL2B, PSEN2, PSG4, PSMA8, PSMG1, PTPN20, PTPN3, PTPN5, PTPRG, PTPRN, PTPRR, PVALEF, PYY, QRFPR, QTGAL, R3HDM1, RAB11FIP1, RAB27B, RAB3B, RAB3C, RAD9B, RAP1GAP, RAP1GAP2, RAPGEF3, RARB, RASD2, RASGEF1B, RASGRF1, RASL10B, RASSF4, RASSF5, RASSF7, RBMS1, RCAN2, RCAN3, RDH13, RDM1, RELL2, REP15, RET, RFPL2, RFX8, RGMB, RGS11, RGS13, RGS16, RGS17, RGS8, RGS9, RHBDL1, RHEBL1, RIC3, RIMS1, RIMS2, RIMS3, RIOX2, RIT2, RNF152, RNF175, RNF220, RNF43, ROBO1, ROBO3, RORA, RPH3A, RPS6KL1, RRAS2, RSPH1, RSPH9, RSPO4, RTL9, S100A6, SACK1G, SALL4, SAMD12, SAMD3, SAMD5, SARDH, SASH1, SAXO2, SCML4, SCN1A, SCN1B, SCN2A, SCN2B, SCN3B, SCN7A, SCN9A, SCX, SDR16C5, SEC14L4, SEC14L5, SEC16B, SEL1L2, SEMA4A, SEMA4F, SERF1A, SERPINF2, SEZ6L, SGCD, SGMS2, SGSM1, SH2D3A, SH2D5, SH2D7, SHANK1, SHANK2, SHD, SHISAL1, SHOX2, SIDT1, SIRPB1, SKOR2, SLC12A5, SLC16A12, SLC17A6, SLC17A8, SLC19A3, SLC22A15, SLC22A7, SLC24A3, SLC24A4, SLC25A41, SLC26A3, SLC26A8, SLC27A3, SLC27A6, SLC2A11, SLC2A14, SLC2A9, SLC35F3, SLC36A1, SLC37A1, SLC41A2, SLC45A2, SLC4A5, SLC5A2, SLC6A17, SLC6A7, SLC6A9, SLC7A14, SLC8A3, SLC9A5, SLC9A7, SLCO4A1, SLIT3, SLITRK6, SMCO2, SMIM10L2B, SMIM43, SMYD2, SNRPN, SNTB1, SNX10, SORCS2, SOSTDC1, SOX13, SPACA9, SPAG1, SPAG17, SPATA31H1, SPEF2, SPOCK1, SPOCK2, SPOCK3, SPON1, SPTB, SPTBN4, SRPX, SSH3, SSTR1, ST6GALNAC5, ST8SIA2, ST8SIA3, STAC, STK11IP, STK32A, STPG1, STYK1, SULT1A1, SUOX, SUSD4, SUSD5, SV2B, SV2C, SYCE1, SYN2, SYN3, SYNDIG1L, SYNE3, SYNGR3, SYNPO2, SYT12, SYT13, SYT3, SYT4, SYT5, SYT7, SYT9, SYTL5, TAC1, TAFA4, TAS2R31, TBC1D24, TC2N, TCERG1L, TCF7L2, TDRD6, TENM1, THBS3, THEM4, THSD4, TLCD4, TLL2, TMCO4, TMEFF2, TMEM130, TMEM132D, TMEM132E, TMEM151A, TMEM179, TMEM191B, TMEM191C, TMEM200A, TMEM215, TMEM26, TMEM266, TMEM40, TMEM52, TMEM64, TMEM74B, TMEM81, TMIE, TNFAIP2, TNIP3, TOGARAM2, TOX, TOX2, TPBG, TPD52, TPD52L1, TRABD2B, TRANK1, TRDN, TRH, TRHDE, TRIM67, TRIM69, TRPC7, TRPM4, TRPM5, TRPM6, TSHZ2, TSPAN12, TSPAN17, TSPAN2, TTC39A, TTC6, TTC7A, TTLL8, TUNAR, ULBP3, UNC13A, UNC5C, UPP1, USH2A, USP35, USP43, VAMP1, VANGL1, VAV3, VGF, VSTM5, VTCN1, VWA5A, VWA5B1, VWA5B2, VWC2, VWC2L, VWDE, VXN, WFDC1, WFDC2, WIF1, WNT10B, WNT2, WNT3, WNT4, WNT9A, XK, XKR9, ZBBX, ZBTB32, ZBTB7C, ZBTB8B, ZDHHC14, ZDHHC19, ZDHHC23, ZFHX3, ZFR2, ZIC1, ZIC2, ZIC3, ZIC4, ZIM2, ZMAT4, ZNF18, ZNF19, ZNF215, ZNF385B, ZNF385C, ZNF385D, ZNF423, ZNF521, ZNF534, ZNF556, ZNF597, ZNF774, ZNF804B, ZNF99

Column: mmc1.xlsx-Table_S7-Unnamed_36
Genes (1201): AASS, ABAT, ABCB11, ABCC4, ABHD3, ABTB2, ACACB, ACADL, ACOX2, ACP6, ACSBG1, ACSBG2, ACSF2, ACSS1, ACSS3, ACTN1, ACTR3B, ADAM32, ADAM33, ADAMTS6, ADCY2, ADGRB3, ADGRG1, ADGRG6, ADGRV1, ADH4, ADH6, ADHFE1, ADORA2B, ADRA1A, ADRA1B, AEBP1, AGA, AGBL1, AGO3, AGTRAP, AHI1, AIF1L, AJUBA, AK4, AK8, AKAP12, ALDOC, ALG1L2, ANG, ANGPT1, ANKFN1, ANKRD20A1, ANKRD29, ANKRD35, ANKRD9, ANLN, ANO7, ANOS1, ANXA2, APC, APCDD1L, APOL2, AR, ARAP2, ARC, ARHGEF16, ARHGEF26, ARHGEF35, ARHGEF5, ARHGEF6, ARID3C, ARL13A, ARMC3, ARMH1, ARR3, ARSG, ARSL, ASAP3, ASF1B, ASL, ATAD2, ATP13A4, ATP1A2, ATP1A4, ATP1B2, ATP6V1E2, AXDND1, AXL, B3GAT2, BARD1, BBS2, BCAN, BCKDHB, BCL2L12, BEND7, BICC1, BLM, BMP7, BMPR1B, BOC, BRCA1, BRCA2, BRIP1, BTBD17, BTBD19, BTN2A2, BTN3A3, C10orf105, C16orf89, C16orf96, C17orf113, C17orf67, C19orf38, C1QL1, C1QL2, C1QTNF1, C1R, C1RL, C1orf198, C1orf94, C2orf72, C2orf92, C4BPA, C5, C5orf34, C6orf118, CA1, CA12, CA13, CA14, CA3, CABCOCO1, CAPS, CARHSP1, CASP7, CASQ1, CCDC150, CCDC163, CCDC175, CCDC180, CCDC191, CCDC74A, CCDC74B, CCDC8, CCN1, CCNE1, CD101, CD38, CD44, CD58, CD82, CD9, CD96, CD99, CDC14A, CDC14B, CDC25A, CDC25C, CDC42EP1, CDC45, CDC6, CDCA3, CDCA5, CDCA7, CDCA7L, CDH20, CDH23, CDH4, CDIN1, CDK2, CDO1, CDON, CELSR1, CENPH, CENPI, CENPK, CENPM, CENPN, CENPP, CENPQ, CENPU, CEP135, CEP152, CERCAM, CERS3, CFAP210, CFAP300, CFAP44, CFAP46, CFAP47, CFAP54, CFI, CGN, CHAD, CHAF1A, CHAF1B, CHEK1, CHODL, CHRDL1, CHST10, CHST14, CHST3, CHST9, CHTF18, CIMIP2C, CLDN18, CLEC2D, CLMB, CLU, CMBL, CMTM3, CMYA5, CNGA3, CNKSR3, CNMD, CNN3, CNTFR, CNTLN, CNTNAP3B, COL10A1, COL11A1, COL22A1, COL27A1, COL28A1, COL4A5, COL4A6, COL5A1, COL5A3, COL9A1, CPAMD8, CPNE2, CPQ, CPT1A, CRB2, CREB5, CRH, CRHR2, CRISPLD1, CROT, CRYAB, CRYL1, CRYZ, CSPG5, CST3, CTBP2, CTH, CTNNA3, CYBRD1, CYP27A1, CYP27C1, CYP39A1, CYP51A1, CYP7B1, DAAM2, DACH1, DAND5, DAPK2, DCDC1, DCDC2, DCST2, DCT, DDAH1, DDB2, DDIAS, DDR2, DDX11, DDX60, DENND2B, DGAT2L6, DGKK, DHCR24, DHFR, DHFR2, DIAPH3, DIPK1C, DIPK2A, DKK3, DMC1, DMRTA2, DNAH1, DNAH11, DNAH7, DNAI1, DNAI7, DNAJC1, DNHD1, DNMBP, DOCK1, DOCK5, DOK5, DPY19L4, DRC1, DRD4, DSC3, DSG2, DSN1, DTL, DTWD2, DTX3L, DUSP10, DYNC2H1, DYNC2I2, DYRK4, DZIP1L, E2F1, E2F7, E2F8, ECHDC2, ECRG4, EDA, EDNRB, EEPD1, EFEMP2, EFHB, EFHC2, EFHD1, EFNA4, EFNB1, EFNB2, EGF, ELOVL2, ELOVL5, ELP4, EME1, EMID1, EMILIN3, EMP2, EMP3, EMX2, ENKUR, ENOSF1, ENPP2, ENTREP1, EPDR1, EPHB4, EPHX3, EQTN, ERBB2, ERF, ESR2, ETV1, ETV5, EVA1A, EVA1C, EVC, EVC2, EXO1, EZR, F10, F2RL2, F3, FAM107A, FAM111A, FAM111B, FAM114A1, FAM117A, FAM13A, FAM151A, FAM167A, FAM181B, FAM184B, FAM219A, FAM3A, FAM86B1, FANCA, FANCB, FANCD2, FANCD2OS, FANCI, FANK1, FAS, FAT1, FAXDC2, FBLN7, FBN1, FBN2, FBXL7, FBXO32, FBXO43, FCHSD1, FEN1, FER1L5, FGF1, FGF2, FGFBP3, FGFR1, FGFR2, FGFR3, FGFRL1, FGGY, FHOD3, FICD, FIGNL2, FKBP10, FKBP9, FKRP, FMO3, FMO4, FNDC1, FOLH1, FOXN4, FPGT, FSHR, FSIP2, FSTL1, FSTL3, FSTL5, FUT8, FUT9, FXN, FYB2, FYCO1, FZD2, FZD8, GAB1, GABRA4, GABRB1, GALK1, GALNT16, GAREM2, GAS1, GATM, GCA, GCNT4, GDF6, GDPD2, GEN1, GFAP, GFRA3, GINS1, GINS2, GINS4, GLI2, GLI3, GLIS3, GLYAT, GLYATL2, GM2A, GMNN, GNG12, GOLGA8N, GOLGA8O, GPC1, GPC4, GPC5, GPR143, GPR156, GPR171, GPR180, GPR39, GPR87, GPT, GPX3, GPX8, GRAMD1C, GRAMD2A, GRB14, GRIN2A, GRIN2C, GRIN3B, GRTP1, GSTM5, GSTO2, GUCY2C, GULP1, GYG2, H1-3, H2AX, H2BC14, H2BC18, H2BC3, H2BC9, H3C1, H3C10, H4C6, HAPLN1, HAUS4, HAUS5, HAUS7, HAUS8, HEATR5A, HEG1, HELLS, HEPACAM, HEPH, HEPN1, HERC5, HERC6, HES1, HES4, HES5, HGF, HHAT, HHIPL1, HIF3A, HKDC1, HMGA2, HMGCS1, HMGN3, HMSD, HNF4G, HOPX, HORMAD2, HROB, HS6ST2, HSDL2, HSPA4L, HSPB1, HTR2A, ID4, IFI27L1, IFI27L2, IFI44L, IGSF1, IGSF5, IGSF9, IHO1, IL12A, IL13RA2, IL17D, IL17RC, IL33, IL5, IMPA2, INHBB, INPPL1, INSIG1, INSYN1, INTU, IQGAP2, IQGAP3, ISG15, ITGA2, ITGA6, ITGA7, ITGB4, ITGB5, ITGB8, ITPKA, ITPRIPL1, JAM3, JPH1, KAT2A, KCNE2, KCNJ10, KCNK10, KCNN3, KCNV2, KCTD6, KIF11, KIF15, KIF23, KIF24, KIF4A, KIF7, KIF9, KIRREL2, KLF15, KLHDC8A, KLHL21, KLKB1, KNTC1, L3HYPDH, L3MBTL4, LAMA1, LAMA3, LAMP5, LCAT, LDLR, LDLRAP1, LEKR1, LEMD1, LFNG, LGALS3, LGALS3BP, LHCGR, LHX2, LIFR, LIPG, LITAF, LMO1, LOX, LOXL1, LOXL4, LPAR1, LPAR4, LPCAT1, LPIN3, LRATD2, LRIG1, LRIG3, LRP10, LRP4, LRR1, LRRC1, LRRC10B, LRRC17, LRRC3B, LRRC75B, LRRC9, LRRTM3, LTBP1, LTBP2, LTBP4, LURAP1, LYNX1, LZTS3, MAEL, MAGEL2, MAGT1, MAMDC2, MAOB, MAP3K8, MAP7, MAPK15, MARVELD1, MASP1, MAST4, MASTL, MBNL3, MBOAT1, MCCC2, MCM10, MCM2, MCM3, MCM4, MCM5, MCM6, MCM8, MCUB, MDFIC, MDK, ME1, MED12L, MEF2B, MEGF10, MEI4, MEIS2, MELK, MEP1B, METRN, METRNL, METTL18, METTL27, MFAP2, MFGE8, MGAM, MGAM2, MGARP, MGAT4C, MGME1, MID1, MINDY4, MKS1, MLC1, MMD2, MMS22L, MND1, MOB3B, MOCOS, MORN1, MOV10, MOXD1, MPPED2, MRC2, MROH7, MROH9, MSI1, MSI2, MSMO1, MT3, MTFR2, MTMR11, MTTP, MUC1, MUC6, MUSK, MXRA8, MYBL2, MYH11, MYO3A, MYO6, MYORG, N4BP2L1, NAALADL2, NACC2, NADK2, NAPEPLD, NBPF10, NBPF14, NBPF19, NBPF26, NBPF9, NCAPG, NCAPG2, NCAPH, NCKAP5, NDC80, NDP, NECAB3, NEDD1, NEDD4, NEDD4L, NEIL3, NEK6, NEMP1, NEMP2, NEURL2, NFATC4, NFE2L2, NFIA, NFKB2, NHERF1, NIM1K, NKAIN3, NKAIN4, NLRC5, NLRX1, NMNAT1, NOD1, NOG, NOS1AP, NOTCH1, NOTCH2, NOTCH2NLA, NOTCH2NLC, NOTCH3, NOX4, NPAS3, NPHP1, NPIPA9, NPNT, NPY, NR2E1, NR2E3, NRARP, NRBP2, NRG1, NRK, NSUN7, NT5M, NTNG2, NUDT7, NUP210, NXNL2, NXPE1, OAF, OAT, OBSL1, ODAD2, ODAD4, OLFML1, OPHN1, OPLAH, OR2A42, OR2A7, ORAI1, ORC1, ORC6, OTOF, OTOS, OTX1, OVOL2, OVOL3, P2RY1, P2RY14, P3H2, P3H4, PABPC1L, PACSIN3, PAGR1, PALLD, PALS1, PAQR8, PARD3, PARD3B, PARP4, PARP9, PAWR, PAX6, PAXIP1, PBX4, PBXIP1, PCGF5, PCLAF, PDCD4, PDE3A, PDGFD, PDLIM3, PDLIM5, PDPN, PEA15, PELI2, PEX2, PGGHG, PGM1, PHACTR2, PHF11, PHF19, PHGDH, PHIP, PHKA1, PHLPP1, PHYHD1, PHYHIPL, PI4K2B, PIDD1, PIH1D2, PIK3CB, PIR, PKMYT1, PKN3, PLA2G3, PLAC8, PLAGL1, PLBD1, PLCD1, PLCD3, PLCE1, PLCH1, PLCXD1, PLD2, PLEKHA4, PLEKHA7, PLEKHG1, PLEKHG4, PLEKHG4B, PLEKHH3, PLIN4, PLIN5, PLK4, PLOD2, PLPP3, PLSCR4, PLTP, PMP22, PNPLA4, POFUT3, POGLUT3, POLA2, POLD1, POLD3, POLE2, POLQ, PON2, POU6F2, PPARA, PPARGC1A, PPM1K, PPP1CB, PPP1R3B, PPP1R3D, PRAG1, PRDM16, PRDM5, PRELID2, PREX2, PRG4, PRIMA1, PRKCQ, PRKD1, PRPSAP1, PRR11, PRR5L, PRRT2, PRSS35, PRTFDC1, PRXL2C, PSAT1, PTGFR, PTGFRN, PTH2R, PTK6, PTN, PTPMT1, PTPN13, PTPN7, PTPRM, PTPRQ, PTPRZ1, PTTG2, PTX3, PUS7, PXMP2, QKI, RAB11FIP2, RAB36, RAB3GAP2, RAD51, RAD51AP1, RAD51B, RAD54B, RAD54L, RADX, RAET1E, RAI14, RALGAPA2, RANBP3L, RARG, RARRES2, RASEF, RBM20, RBM43, RBP5, RBPMS2, RCN1, RDH10, RETSAT, REXO2, RFC3, RFC5, RFESD, RFX2, RFX4, RGMA, RGS16, RGS20, RGS22, RHBDL3, RHCG, RHOJ, RHOQ, RHPN1, RHPN2, RIBC2, RIGI, RIPOR3, RLBP1, RMI2, RNF212B, ROBO3, ROM1, ROR1, RPA4, RRM1, RRM2, S1PR1, S1PR3, SALL2, SALL3, SALL4, SAMD4A, SARDH, SBSPON, SCARA3, SCARF2, SCD, SCN4B, SCN5A, SCRN1, SDC2, SDC4, SDR16C5, SEC16B, SEL1L3, SELENOP, SEMA5B, SEPTIN9, SERPINI2, SFRP1, SFRP2, SFRP4, SFXN5, SGK2, SGMS2, SGSH, SH2D7, SH3RF1, SHC3, SHCBP1, SHROOM3, SIPA1L1, SIX5, SKA3, SLC12A1, SLC12A9, SLC13A5, SLC15A1, SLC15A2, SLC16A6, SLC1A2, SLC1A3, SLC1A5, SLC24A3, SLC25A15, SLC25A18, SLC25A43, SLC26A1, SLC26A11, SLC26A7, SLC29A2, SLC2A10, SLC2A12, SLC2A4RG, SLC2A8, SLC33A2, SLC35D1, SLC35F1, SLC47A1, SLC4A2, SLC4A4, SLC6A16, SLC7A10, SLC7A2, SLC7A3, SLCO1C1, SLITRK2, SMC2, SMIM45, SMO, SNAI3, SNX33, SOAT1, SOX2, SOX21, SOX3, SOX9, SPATA1, SPATA13, SPATA17, SPATA22, SPATA45, SPATA6, SPATC1, SPC24, SPHK1, SPICE1, SPMIP6, SPR, SPRY2, SRPX2, SSH3, ST8SIA1, STBD1, STK17A, STK17B, STK26, STK3, STK33, STKLD1, STN1, STOM, STON1, STON1-GTF2A1L, STON2, STOX1, STOX2, SUCLG2, SUGCT, SYNE2, SYT17, SYTL1, SYTL4, TAC4, TACC3, TACR1, TAFA5, TBC1D1, TBL1X, TCF7L1, TCIM, TCTN1, TDRD9, TEAD3, TEDC2, TEKT1, TET1, TEX26, TEX36, TEX52, TFAP2C, TGIF2, THAP9, THBS2, THBS3, THNSL2, THSD4, TICRR, TIMELESS, TJP2, TK1, TKTL1, TLN2, TM6SF2, TMCO4, TMEM132B, TMEM132D, TMEM163, TMEM17, TMEM170A, TMEM185B, TMEM221, TMEM47, TMEM54, TMEM98, TMIE, TMPRSS5, TMT1A, TNC, TNFAIP8, TNFRSF11B, TNFRSF19, TNS1, TOB1, TONSL, TOX, TP53, TP53I13, TPRG1, TRABD2B, TRAF5, TRAM2, TRDMT1, TRIM21, TRIM47, TRIM56, TRIM9, TRIP13, TRIP6, TRMT2B, TRPS1, TRPV3, TSHR, TSPAN12, TSPAN6, TST, TTC12, TTC23, TTC34, TTC38, TTF2, TTLL4, TTPA, TTR, TTYH1, TTYH3, TUBA3D, TULP3, TYR, TYW3, U2AF1, UBQLNL, UBXN11, UHRF1, UPP2, UQCRHL, USH1C, USP18, USP44, VAT1L, VCAM1, VCAN, VEGFA, VEPH1, VGLL3, VSIG10L2, VWA3B, VWA5B1, WDHD1, WDR41, WDR49, WDR64, WDR72, WDR76, WDR90, WEE1, WHRN, WIPF3, WNT11, WNT16, WSCD1, WWC1, XRCC2, XRCC3, XYLB, YAP1, ZBBX, ZBED6, ZBTB20, ZBTB42, ZC2HC1C, ZDHHC13, ZFHX4, ZGRF1, ZHX3, ZIC5, ZMAT1, ZNF257, ZNF367, ZNF404, ZNF487, ZNF492, ZNF530, ZNF572, ZNF625, ZNF730, ZNF732, ZNF750, ZNF837, ZNF90, ZNF99, ZNRF3, ZRANB3, ZWINT, ZYG11A
